Paper: PMC13735315
Gene lists read by software from the paper's tables and supplementary files (Rummagene). Names were converted to human gene symbols, whatever the organism studied; row order is not kept.

Column: bmjsem-12-4-s001.docx-6-Gene
Genes (28): ACAN BGN CASP8 COL12A1 COL14A1 COL1A1 COL27A1 COL3A1 COL5A1 DCN ELN FGB FMOD GDF5 IL1B IL6 IL6R KDR LUM MMP3 PTGER4 TGFB2 TGFBI TGFBR3 TNC TNF TNFRSF1B VEGFA

Column: bmjsem-12-4-s001.docx-7-Gene
Genes (14): ACAN COL12A1 COL14A1 COL1A1 COL5A1 DCN ELN FMOD GDF5 IL1B KDR TGFBI TGFBR3 TNC
